Paper: PMC8113371
Gene lists read by software from the paper's tables and supplementary files (Rummagene). Names were converted to human gene symbols, whatever the organism studied; row order is not kept.

Column: 41419_2021_3697_MOESM1_ESM.xlsx-Table_S1-Unnamed_6
Caption: HDAC1 WT peptide, of which EGFR is the only kinase (Fig. 2b, Supplementary Tables **S1**)  Supplemental Tables
Genes (760): SEC23IP, ATL3, RPLP2, POR, ZYX, SLC7A11, HTATIP2, BID, ATIC, HADHA, BTN1A1, TUBB8, CLTA, DIAPH1, TRMT10C, NUP62, BAX, RPL10A, AKR1B10, IFT38, ATP6V1H, PRKDC, SPR, RAB21, PSMD2, HSPBP1, HSPB8, GIGYF2, UCHL1, PLD3, IDH3A, PRXL2A, PSMB3, SAR1A, PTBP1, SLC25A3, EIF4G1, ARL6IP1, PFN1, MTHFD1, SKIC3, MCM7, DNAJA2, ALDH3A2, MMS19, UBR4, TTC1, ESYT1, HSD17B4, ATP1B1, NSF, CEP135, MSN, YWHAG, RPS24, RPL38, RAB5C, SLC7A5, SERPINH1, ARL8B, ACAT1, PSMD5, SUCLA2, ANAPC7, SQLE, DNAJB11, RPS7, SNRPE, TXNDC5, GSR, ARF4, CPSF6, MDH2, CTNNB1, LARS1, MATR3, RPS25, GANAB, COPG1, SEC23A, DYNC1LI1, PRKAA1, AHCY, IDH2, ACTG1, CCT3, RAN, TPR, SAE1, KPNA2, TUBA4A, NONO, PRPF8, COPZ1, OSBPL6, IFIT5, HSPA9, STARD9, RUVBL2, CIT, NAMPT, HSPA4, TM9SF2, ETFA, RBBP8NL, PFKP, RUVBL1, EEF2, DYNC1H1, MYO18B, TRIP6, PTGR1, PTPN12, SQSTM1, EIF2B4, APMAP, RAB27B, HADHB, MCM3, LSM14A, SKIC8, TIMM50, CPT1A, RELCH, ITGB1, AIFM2, OTUB1, TUBB3, NSDHL, PSME2, HNRNPF, B2M, TBC1D4, GPD2, AHNAK2, IMPDH2, NDUFB5, PAICS, ATP5F1A, EDC3, NAP1L4, BAG2, ATP6V1A, ATP1A1, COMT, CD9, SUCLG1, CCT8, ALDH1A1, CBR1, CCT2, TFRC, UMPS, SMC2, ARL1, RAB14, NIBAN2, ITGAV, ZNRD2, CAPNS1, NCKAP1, GRWD1, PPP6C, DPYSL2, GEMIN5, YWHAQ, TMX1, RPS3A, EIF3K, SF3A2, H4C1, STAT1, XRCC6, RPL4, PTGES2, BZW2, CTPS1, LRRC59, RPS8, TRAPPC5, POLR2J, PSMC3, GALE, HLA-A, PCYOX1, CRYGS, PC, P4HA1, LNPEP, KRT5, XPO1, NUP214, ATP5PB, RPS4X, HSP90AB1, GCLM, PSMC5, RPL18A, RPL17, UGP2, CD151, HSPA5, NIBAN1, VPS52, BLVRB, GNG12, MYO1B, HSPD1, GBF1, COPB1, SUV39H2, PVR, DUSP5, XRCC5, AIFM1, PHPT1, MAP4, NUP98, PPIB, RPL6, CNOT1, RPL32, PNMA2, EPB41L1, STAT6, NR3C1, HNRNPM, KRT10, RCN2, APOL2, ZNF516, DSTN, HIKESHI, TNFAIP2, LONP1, TEX15, BZW1, RTN3, PSMD13, ATL2, NME1, INTS3, NAP1L1, PLAA, WDR1, KATNAL2, YWHAZ, ATP5F1B, PSAT1, PSMD1, RIC8A, SFN, MYL6, YWHAB, TARDBP, CDC73, CIP2A, FASTKD4, PCCB, MAP2K2, TIMM44, RTF2, CAD, DHX9, SCAMP2, TNPO3, RPS14, USP5, TXN, RARS1, RPL9, PRDX5, HMOX1, CSRP1, KRT18, KARS1, PHGDH, ATXN10, SQOR, PDE6B, RAB32, TSN, PALLD, S100A9, KPNB1, RDH11, OLA1, CD63, RPS19, INF2, MYH9, TGM2, HNRNPK, ALDH3A1, S100A8, ATP5PO, KREMEN1, LASP1, CD99, PRDX4, SF3B4, HSPE1, PON2, CPNE1, PGK1, ACLY, GSTK1, TCP1, OPA1, PRDX3, RPN1, CA12, TMEM106B, PPP2R2A, TOR1A, AKR1C2, CAVIN1, SRP68, MYCBPAP, CALU, SYNGR2, LAMP2, KRT1, DPY30, KYNU, CPAP, TRIM25, SLIRP, RNF213, CPLANE2, G6PD, ZNRF1, BAZ1A, YBX1, TUBB, RPS5, TMED10, RPLP1, ACSL3, DNAAF5, CYSRT1, ATP5PD, CKAP5, OR4Q2, MYO1C, TRAP1, MID1, HPGD, POLR2H, ARL2, ARFGAP1, VASP, FDXR, RPSA, UBXN4, RPS17, KIF5B, PSMC4, CNP, ACTN4, HSPB1, APP, SF3B1, XRN2, BRWD1, KIF23, P4HA2, TFDP2, CFL1, GPI, COPB2, COPE, PCCA, MPDU1, SYNE2, PSME1, CCT7, EIF2S2, GLRX3, CDC42, SCAMP3, AP3B1, HAT1, PLIN3, AGFG1, GNPAT, LPCAT1, LGALS1, CCDC6, IPO5, PRDX1, ARCN1, OXSR1, UGDH, SLC35F6, TUBB4B, FASN, RPL15, YWHAE, UBAP2L, DDX1, RPS3, PDIA6, RBBP6, RPL24, FDFT1, SDCBP, BCAP31, ALDH2, PKM, RBM12, HSP90B1, CLPTM1L, HSD17B10, ASPH, PTPN9, RPS29, EEF1A2, VPS35, CENPE, CALR, GDI2, HSP90AA1, CSDE1, RPL35A, PABPC1, CD44, RPL27A, EARS2, PRKAG1, XPO5, RPS9, AKR1B1, LAMP1, S100A10, TFG, AP1G1, ABCC1, GLS, PPME1, AHNAK, RPL3, TPI1, HSD17B12, SLC3A2, EIF3E, SLC1A5, TRAM1, TKT, FTH1, HSD17B11, RPS13, RTN4, RPL28, RAB18, EIF2A, ASCC3, PRRC1, TLN1, RPL13, RAB10, NCAPH, PSMC1, OR14J1, MUC19, RPL14, CYFIP1, PPP2R1A, GSTP1, AKR1D1, GLI1, P3H1, CLIC1, GRK4, IQGAP1, FSCN1, ARHGAP1, SUCLG2, GTF2I, RPS20, CDK1, NUDT21, RPS15, RNH1, EGFR, FLNA, TPD52L2, RPS6, DPAGT1, DNM2, RBM39, TAGLN2, TUBB6, RPL8, MYO18A, GOPC, PRPF31, RPL7, PSMD7, AP1B1, RPL35, EIF3D, RPL18, SNRNP200, EIF3B, BAG6, RCN1, MCM2, SEC24B, S100A4, STAT3, GAPDH, MYO1E, STRAP, ELOC, MAGED2, ALDOA, ATP5MF, RPL27, CNGB1, EIF3F, CLIC4, CAND1, GCLC, RPS27L, NME2, DHRS7, DECR1, PSMD11, ACTB, RPL19, DYNC1I2, SNRPD1, SF3A1, LDHB, XPO7, UBE2S, ALDH1B1, HSPH1, GART, BORA, ACACA, ARHGEF1, ARL6IP5, PTGES3, PHLDA3, PDIA4, EEF1E1, PSMG2, AIMP1, NCAPD2, UNC80, RPS27, AHSA1, COPA, PSMD12, GCN1, S100A6, ILK, RPL11, IGF2BP1, NCEH1, CCT5, MVP, ACADVL, ACTR2, AKR1C3, GBE1, CLTC, DSP, MYH10, RANGAP1, P4HB, LRPPRC, ARF5, RPS16, ANXA4, CTNND1, SMC4, RETSAT, TRIM28, PSAP, IDH1, TNPO1, PGD, MTUS1, GID8, VPS37A, IPO11, RACK1, TUFM, MCM6, TUBA1C, DNAH10, ZNF117, MGST1, RPN2, COQ6, SYPL1, M6PR, RAB3GAP1, HACD3, CAPZB, HNRNPU, FABP3, PSMC6, EIF4G2, RAB3GAP2, SRP72, SOD2, EEF1B2, ASNS, FAM120A, EIF3A, EPRS1, UBA2, CCAR2, SPINT2, AP2B1, GEMIN4, PDIA3, PAFAH1B3, SLC2A1, KPNA4, TGOLN2, FARSA, CAPN2, CLINT1, NPM1, ITM2B, HSDL2, CLPTM1, HUWE1, RAB8A, EEF1G, AKR1C1, SEC23B, PFKFB2, IPO7, SEC31A, NQO1, CCT4, USO1, ATP5MG, TALDO1, CPSF7, FLNB, CSE1L, TXNRD1, ACOT9, VAT1, IARS1, HSPA8, TSPAN7, RPS2, UNC45A, OAT, HNRNPA1, ITGA3, EEF1D, SLC16A2, ANXA1, KLHL33, PCNA, IPO9, COMMD10, ZC3H7B, KRT8, ECPAS, HNRNPA0, BRAT1, RPS12, MYOF, FLII, TUBB4A, PPIA, IPO4, DCTN1, ALG1, HSD17B7, PSMC2, DARS1, PSMD8, RECQL, RAB7A, TUBA1B, BASP1, PCBP1, PELO, VCP, HPRT1, AIMP2, CANX, CAP1, EHD2, DBT, CCT6A, RNPS1, SEC13, PRDX6, TNS3, CLTB, ALDH18A1, TPM3, PDLIM7, DNAJA1, CTTN, CAPN1, CERS2, DUSP23, MCCC1, TRIM23, SURF4, PSMD9, TRIP13, ABCE1, PCK2, TBC1D22B, KRT9, SERBP1, VPS13C, EXOC3, QSER1, EIF3L, WDR11, RPL23, S100A11, NFKB2, PSMD3, MAPRE2, MCCC2, RPL34, PLOD2, RPS15A, ARL8A, KRT2, RPL21, LDHA, ACTBL2, RPL12, APRT, U2AF1, AP3S1, AP3D1, PDCD6IP, ARPC4, RPL7A, MAP7, RPS23, RPS18, RPS11, DCTN2, KRT7, HDLBP, EPHX1, PLS3, MAP1B, CFAP141, EXOC4, DNM1L

Column: 41419_2021_3697_MOESM1_ESM.xlsx-Table_S2-Unnamed_1
Caption: HDAC1 WT peptide, of which EGFR is the only kinase (Fig. 2b, Supplementary Tables **S1**)  Supplemental Tables
Genes (754): RBBP6, PCCA, ARHGEF1, SOD2, AKR1C1, FLNA, ITGAV, RETSAT, BAX, PPME1, STRAP, RPL18A, PHLDA3, ARL1, ARF4, SFN, PHGDH, NCEH1, HADHB, PDLIM7, ZC3H7B, KREMEN1, HIKESHI, TPD52L2, COPG1, ATP6V1A, RPL35, PTGES3, SCAMP3, HTATIP2, VPS37A, GBF1, UMPS, CSDE1, TPR, BCAP31, NSDHL, ACTG1, PPP2R2A, ALDH3A2, OXSR1, MYO1E, AHNAK, CYSRT1, PTPN9, PDE6B, RPLP2, ALDH1B1, PTGR1, RPL12, APP, RACK1, TSPAN7, BZW1, ARFGAP1, SLC1A5, UNC80, FLNB, S100A8, MSN, DSTN, ARCN1, IFIT5, GTF2I, EPRS1, FTH1, GLS, ANAPC7, PRDX1, NME2, PRDX3, GRWD1, LSM14A, PDIA4, ETFA, ASPH, PSMC4, PKM, RPS23, RPL7, UBR4, ARF5, CTPS1, RAB7A, GPI, MYCBPAP, SCAMP2, BLVRB, MAP2K2, EIF2S2, RPL35A, RPL17, GLI1, ATP5MF, EIF3F, TFRC, KPNA4, CDK1, S100A10, DCTN2, ACTR2, SQLE, XRCC5, SF3A2, EIF3L, CD9, SYPL1, ZYX, TRIP6, MCM3, NUDT21, ACADVL, HSPBP1, U2AF1, CANX, PSME1, CENPE, BRAT1, DNM2, P4HB, MYO1C, IGF2BP1, HSD17B7, ACTB, LDHA, ATP5MG, IDH3A, SRP72, RPS13, UCHL1, TNFAIP2, MDH2, RTF2, TXNRD1, CIT, HSP90AB1, GCLC, RPS15A, EPHX1, SKIC8, SLC35F6, MYL6, STAT6, CAND1, PPIB, NUP62, RNPS1, ATP5PB, RNF213, NFKB2, FASTKD4, MMS19, EIF3B, AGFG1, COPB1, RPL6, PRPF31, RPS11, PPP6C, PTBP1, ATIC, HSPH1, DPAGT1, PRDX5, ZNRF1, UBA2, TRIM23, TPM3, RUVBL2, TRMT10C, ACLY, USP5, HADHA, APOL2, TXN, RBM12, MAPRE2, LONP1, SUCLA2, GCLM, GALE, ELOC, PALLD, TM9SF2, DYNC1LI1, DDX1, RPL18, INTS3, PON2, TXNDC5, UNC45A, BAZ1A, TUBA1B, RPL28, TRIM28, MUC19, SNRPD1, LGALS1, PSAP, NQO1, VASP, HSP90B1, IPO4, COMT, BID, ACAT1, DARS1, EIF3K, YWHAZ, RAB10, YBX1, GCN1, MAGED2, PSMD5, YWHAB, PGD, OLA1, RAB21, POLR2H, CLTA, RPN2, SF3A1, TKT, TFDP2, CALR, ALDH3A1, CCT7, RPL4, TNS3, MCCC1, COPZ1, RNH1, SEC13, CAP1, TGM2, SEC23B, PDIA6, PDCD6IP, S100A6, DYNC1H1, NME1, HSPB1, YWHAE, VAT1, CAD, CAPNS1, QSER1, RAB32, COMMD10, USO1, BORA, KIF23, SNRPE, ABCE1, P4HA2, ARL8B, PTGES2, PSMD7, RPS29, ANXA4, CD63, SUCLG2, MYH9, RPL14, SAR1A, PRKDC, NONO, SEC31A, CAPN1, PVR, PSMD12, PSMC1, SRP68, RIC8A, WDR1, IPO7, SEC24B, ILK, VPS52, PSMC6, PRXL2A, XRCC6, DUSP23, KRT1, WDR11, GEMIN4, CD151, UBAP2L, CTNNB1, RAB3GAP2, ITM2B, ALDH2, CDC73, ANXA1, COPE, EDC3, IDH2, MYOF, LNPEP, FARSA, KIF5B, TNPO3, ITGB1, ARHGAP1, PLOD2, AIFM2, BRWD1, NUP98, RAB5C, PRDX6, DECR1, LDHB, TIMM44, CFL1, CLINT1, POR, GDI2, HSDL2, IFT38, PGK1, B2M, ABCC1, PLIN3, MCCC2, SLIRP, IARS1, TUBB4B, RPL21, LARS1, PRDX4, GEMIN5, TMED10, EARS2, CFAP141, CNP, ATP1A1, MATR3, DYNC1I2, CTNND1, KYNU, RPS2, CAPN2, APRT, CLPTM1L, ECPAS, HNRNPM, DNAH10, EEF1B2, CEP135, ATL3, EEF1E1, RPLP1, SLC25A3, AKR1D1, RANGAP1, GAPDH, RPL7A, MTUS1, ESYT1, RPS27L, ATL2, ACTBL2, TBC1D4, RAB14, PSME2, PRKAA1, CNGB1, CA12, PCBP1, P4HA1, EEF1G, STARD9, HSPA9, TLN1, SPINT2, SMC4, SLC2A1, MTHFD1, CTTN, RCN2, PABPC1, RPL34, GART, M6PR, TOR1A, RPL38, CKAP5, MAP4, PRKAG1, STAT3, MGST1, BTN1A1, EHD2, CCT8, CPSF6, CCT4, CPAP, GRK4, ATP5PO, CPNE1, GSR, ATP6V1H, GSTK1, FASN, IQGAP1, ACTN4, RPL32, TNPO1, PSMD2, RPL10A, AP3B1, BASP1, PCNA, HNRNPA0, TCP1, RPS19, HSP90AA1, TALDO1, TMX1, PHPT1, RAB8A, RDH11, IDH1, HACD3, NDUFB5, CERS2, IPO5, CLIC4, RELCH, MID1, SAE1, EIF3A, NSF, OAT, CCT6A, RPS9, TRIP13, GPD2, ARPC4, GNG12, PPIA, SYNE2, AIMP2, EGFR, CCT2, SYNGR2, FLII, RPS24, HSPB8, DNM1L, S100A11, AP1B1, RPS5, TUBB3, MYO1B, GBE1, LAMP1, FABP3, YWHAQ, RUVBL1, RPL9, TSN, TMEM106B, BZW2, TRIM25, RECQL, RPS16, SF3B1, ASNS, OR14J1, MCM7, HMOX1, CSE1L, AHNAK2, PLD3, RAB3GAP1, ALDH18A1, LAMP2, IMPDH2, LPCAT1, ARL6IP1, RPL19, HNRNPA1, AKR1B10, PSMC2, SEC23IP, SQOR, STAT1, SERPINH1, NAP1L4, TEX15, CCDC6, GLRX3, OTUB1, XPO1, CD44, DNAJB11, GSTP1, RPL15, VPS13C, TUFM, IPO9, ITGA3, ZNF117, BAG6, EIF3D, XRN2, TTC1, MYO18B, MVP, CIP2A, SEC23A, RPS6, RCN1, PFN1, RPS17, RPS25, PELO, NCAPD2, AP3D1, EIF4G2, PAFAH1B3, EEF1A2, TIMM50, RPS8, COPA, ARL2, OSBPL6, RPS20, MAP7, DHRS7, CCT3, CDC42, RPL3, PCK2, CLTB, CAPZB, XPO5, RPL27A, UBE2S, HUWE1, FDFT1, DNAJA1, TGOLN2, SQSTM1, EIF4G1, AP3S1, ALDOA, HNRNPK, EIF2A, S100A9, AHSA1, PTPN12, SUCLG1, CBR1, ATP5PD, VPS35, GNPAT, AP1G1, DSP, TUBB, PDIA3, PSMG2, PFKFB2, TUBB8, DPYSL2, SLC16A2, ALDH1A1, ATP1B1, RPL27, CLIC1, CRYGS, TRAPPC5, SNRNP200, NR3C1, APMAP, KARS1, RPL23, PCCB, SPR, ACOT9, INF2, SURF4, PSMD3, LRRC59, RTN4, ARL6IP5, CCT5, DNAJA2, TUBA1C, NCAPH, AKR1C3, AIMP1, DIAPH1, EXOC4, TUBB6, H4C1, CPT1A, DNAAF5, RAN, VCP, PCYOX1, MCM2, CAVIN1, RAB27B, PRPF8, ATXN10, RPS3A, YWHAG, CCAR2, CNOT1, FSCN1, NIBAN2, PC, EEF2, HLA-A, CALU, SKIC3, UGDH, HSPD1, PSMD8, EXOC3, MYO18A, PLS3, HAT1, TBC1D22B, EEF1D, TFG, RTN3, HSD17B12, EIF2B4, RPL8, CSRP1, TAGLN2, PRRC1, ARL8A, DUSP5, RPS18, RPL24, POLR2J, RPS27, AKR1B1, PSMD13, RPS15, RBBP8NL, EPB41L1, TUBB4A, RPN1, CYFIP1, CLTC, HPRT1, RPL11, DPY30, MYH10, GANAB, KPNB1, BAG2, TRAM1, HSPA5, DCTN1, HSD17B11, NCKAP1, HNRNPF, IPO11, UGP2, AHCY, CLPTM1, HNRNPU, MAP1B, SUV39H2, RARS1, AIFM1, ZNRD2, ACACA, HSPA8, FAM120A, RAB18, CPLANE2, EIF3E, KRT18, PSMC3, NPM1, SDCBP, LRPPRC, PFKP, RPS7, ZNF516, MCM6, KPNA2, LASP1, HDLBP, PSMC5, DHX9, FDXR, SERBP1, PNMA2, ALG1, NUP214, ACSL3, DBT, PSMD11, GOPC, PSMD9, SLC3A2, CD99, KATNAL2, ATP5F1A, HPGD, RBM39, S100A4, TRAP1, NIBAN1, MPDU1, TPI1, TUBA4A, ASCC3, COQ6, NAMPT, KLHL33, HSPA4, P3H1, PSAT1, RPL13, PAICS, GIGYF2, AKR1C2, SF3B4, RPS12, G6PD, ATP5F1B, GID8, SLC7A5, TARDBP, NAP1L1, AP2B1, SMC2, RPSA, HSD17B10, RPS4X, RPS14, SLC7A11, PSMD1, UBXN4, HSD17B4, PSMB3, HSPE1, RPS3, XPO7, PPP2R1A, OPA1, PLAA, OR4Q2, CPSF7, COPB2
